Paper: PMC7170496
Gene lists read by software from the paper's tables and supplementary files (Rummagene). Names were converted to human gene symbols, whatever the organism studied; row order is not kept.

Column: oncotarget-11-1292-s003.xlsx-DE_genes_in_hMYC_vs_mMyc_B-ALL-Unnamed_12
Genes (393): LIPH HS6ST1 MALT1 AMIGO3 SLITRK3 MYSM1 PLTP MEF2C RETSAT MERTK EPS8L2 UBE2D4 B3GNT7 TBX21 SH3BP5 PLCB3 FNDC1 NCF2 PTPN21 MYD88 OTOF CDA CXCR4 MT4 RRP8 COL16A1 ARL10 DUSP2 IRS2 TMEM175 ELAC2 GNPAT TFAP2E MGAT4A CCL21 CHTOP RHAG SMIM5 TGFBR1 SMPD4 SULT1A1 SCFD2 MTRR GIMAP8 ADRB2 UTP14C CYP2J2 KLF2 DIP2C RPTOR ERRFI1 SCN2A APOL3 GTPBP10 PTPN13 TECTB ENC1 SDCCAG8 ITGA9 SGCD FAM117B ZDHHC14 SPRY1 PSAP GRIPAP1 CS UBAP2L ZFPM2 PIGT QTRT2 RRBP1 HARS1 SPTBN4 SNX19 LPGAT1 LAMC3 MTMR11 ASPH USP10 P2RY8 TBC1D22B NEK1 S1PR4 CDC5L HLA-DPB1 CD79A DDX6 ACSF3 ACAP2 LDHA ABCA12 FASN CDK5 PIK3C2B XPO5 NDRG2 MAGI3 PLEKHG4 TSPAN33 CYBA EGR3 HDAC4 RANBP3 PDCD7 NBR1 HYAL1 U2AF2 SACS SURF6 DGCR2 CCDC50 UQCRB NACC1 TTC14 H1-5 EIF2B2 EFNA1 TTI2 URB1 CHPT1 H2BC21 ELP4 LMNB1 CMTR1 PRDM11 TYK2 PPM1F SKAP2 PLEKHA2 CASS4 CELSR1 CSF2RB PATJ IGLL5 VDAC3 CARMIL3 ASB13 DUSP5 CD33 JAK2 PLCL2 CYFIP1 LRATD1 FARP2 JMJD8 NCF1 CHST2 ARHGAP4 TKTL2 BCR ZNF346 AMBRA1 COX6A2 MYC SACK1G DACH2 EGR2 JARID2 USPL1 SERINC5 ADAT1 TEAD1 ZFHX3 TM4SF1 ITPR1 MAF ALG3 BMAL1 UBE2J2 GFER CD22 ADK TAGLN DCXR PACSIN2 CTSB RRP36 NFIX NUS1 SSBP3 BATF MEGF10 PRR18 ME3 KALRN VAV2 NLRC3 AKAP17A OPN1LW MAG HEBP2 GPR137B ADPGK CDK14 REM1 STK38 ZNF292 CLEC4E GFI1 INTS6L RPP38 MAP3K8 PSD ALG13 SLC46A2 LYPLAL1 ST13 ABHD2 TRPV1 RBM47 MTOR ARVCF NFASC EPB41L3 CYBB SEMA3A SNX6 TECPR1 FBXL17 TNK2 SP2 PXN CDK16 HTR3B SLC4A4 PRR5 XYLT2 MTMR12 XIRP2 L3MBTL3 PRDM1 CABIN1 ABCB10 GATA2 IMMP2L VCF2 KRI1 KCNQ5 PPARG RGS21 SEPTIN9 SAMSN1 VCL HNF1A NRARP ABCF2 NHSL3 RNF144B BAZ2A RBM45 RAB11FIP2 METTL13 CSNK1G1 HTR5A WIPF1 TLR9 POLR3A GLDC IKBIP DNAJB1 CAPG DDX54 NEB PRMT2 DDX24 PPP1R3A PFDN5 CST3 HOPX RBM34 RHOV CSRNP1 F2RL2 RND2 B4GALNT1 NGFR PTRH1 SUCLG2 LMF2 STXBP1 JAM2 CARD11 SNX9 TESC MYCN OGDH RIN3 HDAC9 CALB1 DCLK2 CHRNA1 AHR SMAD3 EPHX2 RDH10 CNPY3 ID3 CYP3A4 SOX6 SCLY KIAA1549 HDLBP ASTE1 BTK CACUL1 PTPN22 AJAP1 HYPK CYSTM1 ADORA2B DAPP1 SNX33 GADD45A ATF5 H1-4 THADA SLC7A1 PUS7 NOL12 RASD1 BRAF MACROD1 DPP6 ASB5 FAT4 NME2 NIBAN2 NFIL3 H2BC9 IRF4 CXorf38 COMP ATG16L2 NFAT5 ARFGAP3 USP28 DDX31 DTX4 DOLPP1 FAM151B CPEB3 GM2A AK1 SEC31B RGS8 AJM1 CALCRL GPC4 ANK1 PEX10 DAB2 SKIL PIGP LNX1 PTGER2 EFL1 DAPL1 UNC13B TSR1 GPR62 TLR1 MBLAC1 NAV2 CTSL HYAL2 DOP1B THRA RTN4RL2 SLC4A2 DLL1 QSOX1 OCIAD2 ADGRD1 CCL18 FARS2 METRN PDGFB ARHGEF10L TENT5A SNX18 ANKS1B ATP6V1B2 MAP2K1 LBP EPSTI1 IGFBP2 MAP1A PMS1 QTMAN PLAAT1 HVCN1 CRACD NBAS

Column: oncotarget-11-1292-s002.xlsx-Genes_in_Fig_6A-Unnamed_12
Genes (56): NOL12 FASN TSR1 EIF2B2 ALG13 JUN AKAP17A ZNF346 MXD4 TENT5A MXD1 PUS7 MYCL DDX6 MYCBPAP XPO5 CDC5L URB1 JUND U2AF2 KRI1 EFL1 UBAP2L MYCBP2 FOSL1 MXI1 MYCBP DDX31 FARS2 MXD3 HDLBP DDX24 FOSL2 MYC DDX54 RRP8 ADAT1 CS GTPBP10 H1-5 FOS RRP36 BAZ2A FOSB CHTOP ELAC2 USP10 MNT SURF6 PTRH1 H1-4 MYCN JUNB RBM34 RBM45 ADK
